Paper: PMC9853565 (part 1 of 2)
Source: Rummagene, which extracts columns of genes from supplementary tables. Genes are given as human symbols even where the study used another organism, and not in the table's order.

Column: Table_8.xlsx-A_OEG_Female_Hip_Hypoacetyl-Unnamed_10
Caption: (RSC + Aβ) remained correlated with log2fc values from the original model (Aβ only) [**Supplementary Table 8**]  Click here for additional data file
Genes (1548): TLE4 NAA30 RAF1 SYNGR2 ATP6V0E2 LRP12 CAMK2N1 FBXO32 LRRC49 MYADM SKIL NME3 SHTN1 PPM1A RBM33 TPPP ZFAND5 LYPD1 NMRK1 IGSF11 BAALC RAI1 TMEM260 HS3ST5 ATP2C1 DDX31 ZNF775 ARHGEF37 MED22 RNF149 ZC3H12C SALL1 PSEN2 ZNF649 ZNF793 DDIT4 CACHD1 PCBP4 FOXP1 HGSNAT HIBCH GIPC1 ATP8A1 SEC62 UNC5C VAX1 ZNF423 SPAG6 ZC3H4 ZC3HAV1 YEATS4 TTLL5 CDC42EP2 AMD1 ETV6 ATP5MG CDK18 RBM25 AJAP1 MARK1 TMEM64 CDC42 PNISR PGM3 CBLN1 ITGB8 CDC14B SLX9 SETD9 HECTD4 CSRP1 CXCL16 CDC34 PPM1B DFFB KDM7A PIGV MPC2 CIAO2A SGK1 OTX1 ARRDC2 MYH10 PREX2 AP4S1 SHB TBC1D16 TAOK3 IP6K3 OARD1 RALGDS TRIM52 PAQR4 PHF8 RXRB PLD1 SRGAP1 RDH14 STAU2 TMTC2 OPALIN AKTIP DUSP7 NAALADL2 ZBED8 SPATA13 LIG4 NTRK2 CEP170 SREBF1 SYNM ITPK1 NFIB UGT8 TTYH2 SERAC1 LOC124900286 TFEB ZNF706 FMNL2 ASXL3 RASGRP3 MCUR1 AKT3 SETD7 ADCY5 PRSS22 PPM1L INO80 AKNA THAP2 HBP1 SMIM5 MGA MSL2 PTPRK DCLK2 CRPPA RHBG XIAP JOSD2 SYNDIG1 COPS7B PAIP2 LRRC4C BIN1 SRFBP1 CRTC2 MEGF11 BMPR2 DOCK10 EFS KCTD8 CHRAC1 RGMA DDX6 REST PDS5B PUM1 TUBA1A TOP2B MPC1 CUEDC1 PRKCQ TMEM229B SREK1 LACC1 TAP1 BMP2K SLMAP CDKL3 STMN4 SLC35A1 MRTFB DYM UBR5 INF2 COPS9 CADPS RNASE1 NBEA KAT6B CAMSAP2 TOB1 DDR1 SLC45A3 DNM3 ANKS1B SMARCD2 CECR2 STXBP6 TRAPPC9 COPS8 EHBP1 DDX3X NR6A1 MAMLD1 GSTA4 ATF7IP ALG5 PLPP2 MDFI SFMBT2 KDM4B ZNF91 APLP1 TIPE3 TTC31 LIFR CA14 ZFAND3 CRYBG3 ZFP64 PIK3C2B IFT70A ACBD3 PIAS4 MSH6 FAM156B TCF4 FZD3 BRWD3 FBXL14 KIF5B MAN2A2 UBQLN2 LRRC4B SSPN NKX6-2 C1GALT1 BCL6 ZBTB7B FRAS1 HINT1 SCARB2 DUSP22 PPP1R16B ROGDI LEMD3 PTH1R SMAD1 PUS10 DNAI2 CLIC4 GPR37L1 TTC33 LRFN5 PLEKHH1 KLF7 ERCC6L2 CNN3 RIPK1 GPBP1L1 CAND1 NRN1 ATF1 PNMA1 USP7 GRB10 FEM1B LRIG1 ATP5PF PPP1R12C EIF5A USP22 SEC14L2 RAB33A PAK1 PHGDH CFAP126 FBN1 TRIM26 RUSC2 NSMCE4A CHST6 ADAMTS4 TMEM184B NKX2-8 SP3 EPC2 ZMYM5 TMEM256 MSI1 MLLT10 ZHX1-C8orf76 TXNDC15 ZNF557 SLC25A13 CPNE5 GRIA2 RPL7L1 TRPC4AP ZFP36L1 ZSWIM6 ZIC1 ATXN2L SLC44A2 MAG ROBO1 TBCC ERBB3 EPAS1 MTRR NAV1 ZNHIT1 ARL8A ZSWIM5 PTEN CD82 FERMT2 KLHL4 PHF23 KIF1B SPECC1 LRP6 IGSF9B SPRY2 CHST2 MRPL48 NAPEPLD SPAG9 INPP1 SLC1A4 TAB2 TMEM178B XIRP2 TOB2 EED SNRNP35 PATZ1 SGK3 PSMD5 ZBTB16 WASL IDI2 PLEKHB2 AAAS ZFP36L2 ELN HEATR5A TMED10 GPD2 AUTS2 ANKRD10 STAMBPL1 ASXL2 ZNF570 UBE2A PCMTD1 IRF2BP2 SHROOM1 ZNF292 ACAD11 RPL13 PAN3 ARAP2 WHRN FLNC TMTC4 PBX3 STOX2 ZGPAT FAM78B AQP11 VCAN FXYD4 C10orf90 SH3PXD2A KIF2A P4HA1 MBP IGDCC3 SETD1A NREP MXRA7 KIF21A NCOA2 AMPD3 ARHGAP12 YWHAG BCAS1 TRAPPC2L GRID1 MYBPHL CLMN PADI2 ISOC1 LRRC41 RGS3 GUK1 PCDH10 AGPAT1 PRKCB PWWP2A PUF60 PPFIBP2 FAM120A GABRB1 CERS1 FADD SYNJ2 ERRFI1 VEZF1 ZNF264 RGCC ARVCF ZNF608 NNT NADK2 DYNLRB1 ACSS1 PSAT1 SEMA6D ZNF565 DUSP10 ZNF518A IPO13 HMGB1 EVI5L RNLS CDK8 MAP3K1 PACS2 PDIK1L PSD2 GGA1 HEXIM1 CPE PJA1 TCEAL1 SAMD13 TIAL1 ZC3H6 THAP1 LHFPL6 MCFD2 AGTPBP1 ZNF398 SREBF2 CGGBP1 TAFA5 PRKCZ LSM14A SELENOI PPP4R2 CREBL2 PITPNC1 GREM1 DOCK4 CILK1 ATP5MC2 PLPP3 B3GNT5 SNX14 MYLIP MXD1 LAYN ARHGEF10L MICALL1 SCD SNAP91 PTBP2 EIF2B5 SPATA2 SCAF8 TC2N COMMD7 MGAT2 LOC102724560 PELI2 HSPB1 LUC7L2 WDTC1 NDE1 MEIG1 APH1A GNAO1 PDS5A BACE1 ATG10 LRIG3 CEP85L BCAR1 ASXL1 AMACR OSBPL6 C10orf88 CTPS2 MBNL1 TSC22D3 PHF12 SLTM SLC13A3 MICU3 ELF2 UBE2G1 ETV1 AASDH USP1 CMTM5 LUC7L3 SPACDR EXD3 CDK13 ZNF415 LRP1B CTIF ARHGEF40 KCTD1 MKKS MCF2L EEF1AKMT2 CASD1 TRIP12 BRWD1 HMBS NHLH2 HECTD2 SRSF5 CERT1 ZNF569 ARFGEF3 USP10 NAA20 SATB1 RHOU MAP3K5 DDHD1 KIF5C THTPA UFD1 TMCC1 MEGF9 RORA CCNE2 RFFL CABLES1 CPT1A APOLD1 ANTKMT TENT5A ZNF517 GTPBP3 CNMD GPR37 CALM3 SHARPIN RNF146 CYB561A3 JMJD1C TBC1D12 PSRC1 HSPA4L ADAT3 DDAH1 PTCD1 KCNJ2 WDR20 MARK3 KCNJ10 PSEN1 UBE2E1 AGPAT3 DBNDD2 ROCK1 F7 PRSS48 CYTH1 NPAS2 FRYL CSMD3 CTDSP1 EGLN3 PIK3R1 SPIN4 CCNDBP1 SS18 MAK16 SLC4A2 MAP1A TRIP6 KIAA2013 FAT4 AP5M1 BAZ2B RBP1 ATAD2B LRRC1 SASH1 ARID4B RUNX1T1 MAP4 INSYN1 PHYHIPL LRP4 AGO3 ZDHHC17 USP32 PTCH1 OCSTAMP CRYAB WDFY1 PIK3R3 UGP2 ZNF521 DCBLD2 HCN2 TMEM278 PROX1 SIPA1L1 ADGRL3 SERPINH1 TMEFF2 TXNDC12 DUT CDC42EP4 USP47 TRIM47 HTATSF1 SLC38A3 BTBD3 ZBTB25 ZNF655 MCAM PRR5L POMT2 CITED1 UBE2R2 LONRF2 TMEM121 SAMD4A KCNA10 FAM131B TTYH1 PLOD2 MYO15B RPL7 AGGF1 CDK17 LNPEP TUT4 ABHD12B ZBTB8B SOX2 PDCD6IP CACNA2D1 MINDY2 DIS3L2 TMBIM1 ZFHX2 OAT MON1B ABI2 KHDC1 SRCIN1 KIAA1614 BORA UBE2D2 ANKRD65 TARBP1 JAK1 ZNF566 INO80D BDH1 NFASC MOB3B CCDC126 FADS2 ZNF250 RTN1 SNX3 CIMAP1D ABCG1 ERAP1 DOHH ABHD17A ZNF536 GLTP RERE EP300 ZNF200 ITPRID2 ARHGEF16 KCTD11 NUCKS1 GPR63 DHRS3 TRIM39 PNPLA6 FUT8 ITPKB CTNND2 KANK1 ZNF391 ZFP82 TRAPPC3 SIK2 ZCCHC2 CTTNBP2 HIPK2 SLC48A1 UBE2Q2 ZNF181 SCD5 MAP4K4 CHD2 SUGP1 BACH2 COL4A5 DNAJC6 AMOTL2 PTP4A1 HEY2 CHST3 ACER2 ATE1 IMMT MGAT3 GCSH CNOT6L DCUN1D2 SNX12 MVB12B UBXN7 CDKN1B ZNF846 TMX3 CTBP2 ZNF3 INSM1 NAT9 NINL PKN2 KIRREL2 SPATA22 PDLIM5 CLCN2 GSK3B APP ZNF483 ARNT2 GNAQ ADORA1 PCDH9 RCOR3 HOOK3 GOLIM4 KIN MYC ABCA2 SLC25A48 BICRA ZNF33A ZHX2 SEMA4C ENOX1 HNRNPA2B1 SEMA3B SVEP1 USP2 SGMS1 DENND4C DMRT2 PPP1R1B ZFAT SEC24A ZBTB33 FBXL20 KDM2B RASSF8 C21orf91 RGS11 DMXL2 RNF38 SEZ6L2 SEC22C FRMD4B FGFRL1 MTSS2 ABHD12 CXXC4 TTC32 TDRP DRC8 WDR13 TRAF3IP2 ZNF469 DPYSL2 PRR15 CDC42BPA NSMAF ZNF248 KLF3 ARPP21 KLF9 KAZN ZNF620 NSRP1 CCDC71L NCOR1 H4C16 HLA-C USP9X SLC38A9 TMEM161B SLC35A5 PFKL GFOD1 MPP2 PDZD8 PYGB MAN1A2 RHOB ETAA1 CCNC B3GNT9 ZDHHC14 INTS6 SLC16A1 ARHGEF12 NR4A2 APPL1 GTF2IRD1 COX20 SV2B LRP2 SPOPL MYH9 ZNF790 CBX4 CYBRD1 RNF130 STARD13 DAP EPN2 DST PALLD IER2 SERPINB6 CALM1 PLCL2 TNIK PGAP1 PCDH17 RAP1GDS1 KCTD3 NR1D1 MIA2 EIF4G2 ZSCAN18 ZBTB2 NCOR2 ZNF440 ABRACL ADI1 ITGAV NACAD NOCT NDUFB9 SRRT SH3PXD2B CD9 SOX4 TRIM9 ZFHX3 PIK3CA ALDH4A1 SELENOW PPP2R1B TGIF1 DENND4A GPRC5C CCPG1 SKIDA1 MATR3 TIA1 MGAT1 HDAC11 TANC1 QNG1 BBX DIPK2A CXXC5 SOBP SLIT2 RIDA ARIH1 DLL1 ZNF546 TSHZ3 SORBS3 CCNI DPF3 NECTIN1 STAG1 PAQR8 TMEM192 JADE1 PTGES3 POGLUT2 GPHN TXNRD2 PHLDB1 ANKRD50 ALDOA NPAS3 UBTF HIF1A ABCA1 ZNF24 ACSL3 PDE6B PTPN2 ACVR1C RAPGEF3 SFT2D1 NF1 CASKIN2 CERCAM GLB1 FREY1 TRIM55 TGFA RFX4 PHLDA3 NEGR1 MRPS23 ZNF143 BRSK1 BCOR CAAP1 ARHGAP31 PICALM HNRNPD TMCC3 ZKSCAN2 TOM1L2 TCP11L2 CLN3 LYL1 PDE8A CHADL ITSN2 SYT11 ZNF667 PRRX1 LMTK1 GLDC YWHAZ MVK CPOX TSC22D2 EFNA1 RAPGEF5 LRRC8D TEX44 DCUN1D4 ZNF383 ADAM10 ELMO1 AMZ1 NFE2L2 WNT5A RBBP7 ANAPC2 DSCAML1 MOK STX4 ZBTB10 FNTA PHF21B ZBED5 SH3BP4 MXI1 PRR3 MED7 MTMR10 SRRM1 PHIP CLOCK ZNF614 AKAP1 S1PR5 APBA2 ELOB H2BC21 ADRB1 AFF4 GATAD2B MRPL58 PHKA2 ZNF780B TUSC1 GPT2 PRRT1 PEX6 GAB1 SENP8 ZMIZ1 SOCS6 JUND ZBTB7A ECPAS MAPRE2 RASSF2 MAL ZNF568 FGFR2 SLC31A2 MACIR CAMK2D ADAM12 KRABD5 DIPK1C PLEKHG3 BMI1 ANP32A FRMD5 MEGF10 TMCC2 C18orf21 LCNL1 GRHPR GAS1 MIDN IFT70B CDR2L RCOR2 UBAC2 MIMS1 PFKFB3 KCNK1 OSBP2 ARHGEF7 CTSA ELOVL5 PSMA6 ERF NKX2-2 LARP1B ARHGAP20 TTC7B VWA1 SLC39A10 VLDLR ZNF25 LSAMP ARID1A SAV1 ZNF786 KITLG PRMT7 UQCRC2 WRAP53 JADE2 CYP4V2 PARM1 ATP9A TNPO1 GPRC5B HNRNPLL ERBB4 LIX1 GRAMD4 PCM1 NKAIN2 UBL3 MSL1 C2orf69 RNH1 ANKMY2 NCAM1 TRIM8 TDRKH TSPAN5 TRIM29 DYNC1I1 BTG2 NDUFB7 ZFP91 EDNRB COBL GAN ADAMTS19 MCUB ZNF827 EEIG1 C1orf21 NTNG2 SUPT5H PTP4A2 PPP2R5A ESRRG OSTF1 JMY FAXC NSD3 RANBP9 GPR137B RCOR1 WNK1 ZNF718 OTUD7B SLC16A2 SH3BGR PCDH7 USP19 ZNF205 ITM2B RTN4 HERC3 KLHL42 SEC14L5 NOTCH1 NUP62 ZDHHC20 WWTR1 TMEM41B EMD FAM13C DCAF10 GOLPH3 STAG2 CNRIP1 MTIF3 SFTPC NFATC1 ARHGAP21 CREBZF EIF2S3 MARCHF5 ACAA2 PPP1R14A SLC38A1 FNDC3A SPOCK3 BHLHE41 COL11A1 CHEK1 CCNP SUPT3H BNIP3 TRAF4 NUDT19 FMN2 CBFB SLC6A9 PNRC1 TJP2 TYMS COL9A2 ZNF583 ZNF579 MSI2 GAL3ST1 MCM3AP FAM181B MAFB COMMD5 VPS9D1 ZNF844 SSH2 UBASH3B ZNF891 CDK6 ACTR1A TMEM50A PTGR1 SMARCA2 ZBTB14 AGPS GPSM1 KCTD15 HIVEP2 APLN GAB2 AP3M1 DOCK5 SCAND1 EFNB2 NFAT5 IL15RA ABCB6 SLC16A14 IKZF2 PLXNB3 NFKB1 ATG2B XPO1 EIF1AD IFNAR1 DNAAF5 PIK3IP1 ZNF462 PER1 ZBTB20 GLDN SHF FAM222A EXOC2 GDNF TMEFF1 RUFY2 TMED1 FBXO9 PEX5L ITFG1 CDC73 ZNF260 ZFP28 SFT2D2 TMEM98 RAB4A MPPED2 CNPY2 MRPS11 FLYWCH1 ZBTB4 ZNF609 FOXN2 MORF4L1 CIROZ EID2 FAM124A USP4 PXK CRYL1 SAP30 KIF19 CFLAR SIAH2 ODAD3 PPDPF GNAI1 DUSP16 ANO7 TRPM7 EIF4ENIF1 SPATS2 IFFO2 CRKL KEAP1 TJAP1 ARHGEF1 STT3B KCNH8 TBC1D10B MPPE1 CSNK1A1 GDI1 SMARCA5 PGRMC2 ADAP1 REV3L KAT2B ZBTB44 VASH1 EIF4E ATOSA MAP3K4 EPHX1 STX16 ZMYND8 MCEE AGK TARS1 PRRC2A CNKSR3 ZNF625 CPNE2 PCDH1 SEC11C JUN MTMR9 ICA1L SATB2 ME2 CDKN2C PTMA NR2F2 SMAD7 P4HTM BRAT1 THRA MEPE ANXA4 ARFGAP1 NR2F1 TCF12 SGSH SLC25A36 DAAM2 RHOBTB1 SLC6A1 SLC1A3 ZNF580 FBXO11 MINPP1 LTBP1 ZFP2 SIX5 SUB1 SMAD5 VAPA CCDC7 EIF5B FAIM SEPTIN7 NR3C1 CDO1 GREB1L POU3F2 DCAF5 NDUFS2 CCDC112 FANK1 HIPK3 POU3F3 ALCAM ITPR2 SORL1 TMEM63A USP48 SHISA2 ARHGAP23 MLKL CENPL SCAMP1 TSHZ1 ZNF302 CAPRIN1 LGR5 PDE5A RBM14 R3HDM1 CADM4 AMFR CCT7 DNAJB2 RBPJ SUMO1 USP51 GPR62 SENP6 ZBTB18 SRSF8 TDRD3 BDNF UPF2 HOXD1 VSTM2B TP53BP2 EYA4 PPP3CA PLXDC2 FBXO27 CDH2 PDZD7 SZRD1 KDM3A RNF19A KBTBD2 USF1 ZNF503 LAPTM4A RBM10 SNX5 JAG1 TMF1 TNS2 PRKACB PLLP JAK2 PPP3CC ST3GAL4 TBC1D5 ZFYVE9 TM9SF2 PPP4R3A CNP ZMYM2 LDLRAD4 PPP2R2C CDH20 MARCKSL1 MYL12A NRIP1 APBB1 ERLN PDE1C CLEC18B APC2 RNF220 IGF1R COLGALT2 OGA TXNL4A CLDND1 TACC1 ZBTB17 SFR1 CCDC50 TYSND1 QKI NFIA ZFP30 CADM1 PACSIN3 DDX5 PDRG1 HAPSTR1 DTX3 TFAP4 RTKN PTPRS SDC1 HIP1R ZCCHC24 SOX5 CFAP298 CCNJ DHRS12 PPIF ARID1B TRIM23 ZNF365 FAM151B NFIX PPM1E ESYT2 PFKP SIRT5 PPARGC1B SNRPN LLGL1 EMC1 CDKN2AIP MYNN PLAAT3 LMF1 PREX1 TAB1 VGLL4 SUPT16H CPEB3 KDM6B SLAIN1 NDP LIPA TNRC18 IPMK PKM TMEM229A PEG10 RALBP1 ATXN1 KNOP1 BIRC6 PHLPP1 NXPE3 XKR8 DNAJC10 CALM2 CLINT1 POU2F1 EYA3 GART MAP10 HNRNPR CHD7 SGPP1 SEPTIN8 BRD2 NR2E1 PICK1 SNX22 TF RSF1 TBC1D10C ARHGEF2 SLC22A16 MDH2 CINP ETNK1 CLDN11 RIN2 AMER2 RNF13 EPDR1 SPEN INSR MYRF MYO6 SELENOT MPDZ NOL4L EML2 TMC6 TIGAR LZTS2 TMEM165 MAGEH1 SSU72 MACF1 SPATA6 ATG4C MAP3K11 MFAP3L TSGA10 SPRED1 GTF2A1 CNTN2 CLSTN2 HSP90AA1 TAF7 KIF26B TBC1D20 SNX13 RAB10 TMEM237 RHOG UIMC1 MLLT3 PACC1 AK5 TRIB1 ANXA2R NR4A3 ANAPC5 SNORC ZNF432 KLHDC2 SPIRE1 HNRNPA0 OGFR FBXO30 PALS1 MUS81 CDC42EP1 LRP3 TRIM62 WIPF1 GALC ZNF253 ACBD6 GSN KDM6A HSP90AB1

Column: Table_8.xlsx-A_OEG_Female_Hip_Hypoacetyl-Unnamed_11
Caption: (RSC + Aβ) remained correlated with log2fc values from the original model (Aβ only) [**Supplementary Table 8**]  Click here for additional data file
Genes (1547): MORF4L1 SELENOI HNRNPD ST3GAL4 PDLIM5 SYNGR2 DCAF10 DNAJC10 SLC35A1 ARNT2 SLC13A3 USP9X TTLL5 GPR75-ASB3 OPALIN PAQR8 SENP8 CAAP1 MGAT1 TFAP4 RHOB LNPEP DIPK2A GAN CALM2 PHLDB1 KRABD5 PDS5B ATP8A1 B3GNT5 TRIM47 DNAAF5 ANP32A NR2E1 PFKFB3 ARHGEF37 TACC1 CCNP PLPP2 CTBP2 NCAM1 NDUFB7 STAG1 ADCY5 SETD9 SHROOM1 GOLIM4 EIF4E C21orf91 ZHX2 TAP1 MGAT3 UBR5 SNRNP35 CCT7 TPPP SPRY2 CDC42BPA PHLPP1 PDZD8 BORA CADM4 CDC73 LRRC49 LCNL1 MPC2 CPNE5 RNF146 C10orf88 GPRC5B INO80 UBE2D2 TSGA10 ATF7IP DRC8 SALL1 LUC7L2 EPDR1 FNDC3A HNRNPA0 TIA1 KLF9 RFX4 ASXL3 CDO1 PSD2 MCAM POU3F2 RUNX1T1 SLC22A16 XIRP2 KBTBD2 CXXC5 WDR13 TMEM192 ARL8A TOB1 RIPK1 DUSP7 PATZ1 PRKCQ XIAP CPT1A PSEN2 CHST2 ZBTB20 UNC5C ANKRD65 AP3M1 YWHAG ATP5MG SNX3 ZBTB10 GAL3ST1 HAPSTR1 TNRC18 EEF1AKMT2 GPT2 ABHD12B ZNF143 AUTS2 NAA30 PPP3CA LRRC41 PTEN ZNF250 ACVR1C ELMO1 JMJD1C NKX2-2 PAIP2 RAPGEF3 SOBP ZNF566 CAMK2D BRWD3 DNAJB2 TRIM39 HEY2 APLP1 ZNF253 SPECC1 C1orf21 NSD3 NUDT19 HMGB1 PEX5L UPF2 MLLT3 APLN LRP2 TENT5A TRAPPC9 DYM EMD PIK3R1 IGSF11 USP2 RNASE1 ZNF415 PTMA HOMEZ GGA1 KIRREL2 ZIC1 UBE2G1 GRB10 ZHX1-C8orf76 MARK3 CYTH1 GRHPR CITED1 FLYWCH1 TBC1D16 ZFAT CRPPA PRR3 COLGALT2 WDFY1 LYPD1 SREBF2 AKAP1 ARHGEF7 ITPR2 GSTA4 KIF5B SMIM5 FBXL14 RFFL CAMK2N1 ZCCHC2 ZNF579 SPEN SLC39A10 SGK3 PLXDC2 TRIM55 TNPO1 LRFN5 RBM33 SSH2 SLC16A14 TMEM256 HMBS IRF2BP2 UBXN7 SOX5 SASH1 USP47 SUPT16H MCFD2 STMN4 ADAT3 ZNF440 ZNF302 KITLG RBPJ AGTPBP1 LGR5 MRPS11 PER1 SPATA22 ZNF793 PLLP AMPD3 LAPTM4A BTBD3 ZBTB7B TBC1D10C ITFG1 IPO13 EID2 MCUR1 ZFP82 ZNF91 FNTA ADAP1 COL9A2 MAP3K4 NR6A1 SPAG9 PSAT1 ATXN2L MACF1 FOXP1 KCTD3 SMARCA5 DHRS12 SLC16A2 CDK17 GART SEC62 TMED1 NR3C1 ZBED8 NCOR2 USP10 FOXN2 CTNND2 DAP SHISA2 WIPF1 PWWP2A ARHGAP12 PHF12 PPP2R2C ZMIZ1 FAM181B LIG4 VEZF1 C1GALT1 SRSF8 TDRD3 SLC25A48 NFAT5 ACAA2 SLMAP WDR20 CECR2 RNF149 CABLES1 PCM1 CHEK1 NSMAF AKNA ANXA4 UGT8 TYSND1 PTPRK KIF2A SUB1 DNM3 SPOCK3 HCN2 AGPAT1 SRCIN1 BRD2 OTUD7B KLHL4 MPP2 CCDC50 NTNG2 GAB2 GALC CPE MARCKSL1 MYL12A ARIH1 PLCL2 TLE4 APPL1 TMC6 SLC35A5 CREBZF KDM3A CADM1 TMTC2 CDK8 FMN2 AKT3 PNMA1 EPN2 PDS5A CYP4V2 TMCC1 MAP4K4 TBC1D12 DYNC1I1 TAB1 CLN3 CDK18 HIF1A SHF HSPB1 PKN2 MPPE1 ZFYVE9 HSPA4L BCAS1 PPP1R1B HNRNPLL ZNF292 BCAR1 VAPA GAS1 SELENOT PLEKHH1 PFKL ODAD3 TRAF3IP2 ZNF521 GTPBP3 TEX44 ARID1B JAG1 NFATC1 MAP3K1 ZNF570 CINP KANK1 JUND ABCG1 ACBD3 SH3PXD2A RBM10 MCM3AP ZNF780B MAP4 EYA3 SLX9 ARHGAP23 SH3BP4 NR1D1 DNAI2 ZNF517 PPP1R16B NOCT ITPKB TRIM62 HOXD1 OTX1 MAMLD1 TXNDC12 ATP5MC2 ACER2 TRAPPC2L ZNF181 AMER2 PKM SORBS3 GNAI1 GPHN ARHGEF10L MBP MPC1 SNX14 SDC1 CD82 SNX12 UBASH3B RIN2 SPATA6 AGPAT3 ERAP1 CIMAP1D ZCCHC24 ZNF518A SFT2D1 PRRX1 DCUN1D4 DMRT2 RPL7 ZBTB33 ELN PHF8 TRIM8 SORL1 PACC1 BRAT1 UBTF PSMA6 CNKSR3 AMOTL2 PELI2 ZBTB16 CHADL SATB2 KCNJ10 TMEFF2 MCUB CTPS2 ZBTB17 USP19 CSMD3 RANBP9 PPP2R1B ZSCAN18 TXNL4A NSRP1 ARAP2 INSM1 EYA4 AMACR MAG EVI5L HSP90AB1 SLC38A3 PRKACB RNF130 OARD1 CDKL3 VWA1 KDM2B BBX ECPAS LYL1 BDNF BACE1 SPACDR KDM6A RUFY2 ABHD17A CMTM5 SLC38A1 DDX3X LRRC1 ZDHHC20 PTCH1 POU3F3 GNAO1 FBN1 DDR1 ZNF667 MUS81 SNX13 CPEB3 FAM222A TMEM121 NR4A3 TMBIM1 ERCC6L2 ZBTB4 PYGB OGFR LLGL1 MAN2A2 PRR15 PHYHIPL LRP4 TOB2 TMTC4 PPP1R12C HBP1 PSRC1 STAMBPL1 ARHGEF2 NFIA TDRKH CHRAC1 CBFB TYMS ABRACL SUMO1 ZC3HAV1 MDFI RIDA CDC34 BTG2 GAB1 PALS1 TF TMEM98 SMAD1 PTH1R NRIP1 EXOC2 ZNF614 ZNF827 OGA ZFAND5 TXNDC15 ARHGEF40 ZNF625 SFR1 DUSP16 PCDH17 SFT2D2 SETD1A SS18 ZGPAT NCOR1 PALLD PTGES3 FRYL SOCS6 PDRG1 MPPED2 ZFP36L2 MVK LIX1 NNT ZFHX3 COMMD5 ATE1 GTF2IRD1 HLA-C VASH1 ELF2 SCARB2 BACH2 INO80D MCEE KIF19 NAA20 PARM1 TSC22D3 ERRFI1 SCD ZNF248 LRRC8D IGF1R MRPS23 RAF1 TXNRD2 NXPE3 QNG1 ZNF557 ADAMTS4 CUEDC1 CNTN2 PDE1C TBC1D10B VGLL4 PTPN2 VCAN PRMT7 FERMT2 CAMSAP2 ZBTB25 ADRB1 NRN1 CIROZ MARK1 SETD7 SP3 ELOVL5 RAB33A FBXL20 CFAP126 TTC7B CBX4 HTATSF1 CPOX DIS3L2 MYH9 DOCK5 ANKS1B LRRC4B IL15RA MSH6 BCOR TNIK ZSWIM5 TC2N AGGF1 ETNK1 COPS7B ZNF580 GPR37L1 ERBB3 ITGB8 NUP62 CRKL OAT USP4 MAP3K5 IP6K3 OSBP2 FAM151B TTC32 ATP6V0E2 RBM14 PPM1A CD9 PAQR4 PLOD2 COL4A5 TARS1 EFNA1 H2BC21 TRAPPC3 CCNI EFS HIPK2 ADI1 RBP1 ETAA1 CHST6 ROGDI PACSIN3 P4HA1 CHD2 GLTP PTP4A1 ZNF391 ATG10 CDKN1B SLC1A4 SETDB2-PHF11 TMCC3 PCDH1 ZNF3 RORA MSI2 ZNF205 RHBG TMEM260 AASDH SKIDA1 SLC44A2 BAALC UBAC2 MYNN SMARCD2 NF1 CLMN EHBP1 KCNJ2 CCPG1 CHST3 ARRDC2 IGDCC3 IER2 MRTFB PCBP4 ZNF569 INSR ZC3H4 ATP9A LRP3 WNT5A SYNJ2 DDAH1 SHB EPAS1 PIK3R3 TMEM64 TGFA KLHDC2 MYADM ANO7 NREP EXD3 MRPL58 NDUFB9 SYNDIG1 DLL1 SPOPL AAAS ZFP30 PAN3 SV2B SSU72 CLDND1 CLDN11 CDKN2C PJA1 CNOT6L GDI1 CDK13 ZNF398 XPO1 SLAIN1 POGLUT2 CLCN2 SLC25A36 TRIM23 PCDH10 ESYT2 YWHAZ ARHGAP31 CASKIN2 PROX1 NAV1 AK5 SLC45A3 PNISR RTN1 MYLIP REST CRYAB ZNF365 F7 BRSK1 SENP6 EIF1AD RBBP7 TJAP1 MINDY2 MAL LIPA PCMTD1 KNOP1 ZNF260 HNRNPR HNRNPA2B1 C2orf69 SIRT5 TRIM29 LRRC4C SKIL DCBLD2 RAB10 B3GNT9 SLC6A1 ZNF891 TRPC4AP SNX22 PUS10 SZRD1 SAP30 UIMC1 PIK3CA CCDC7 DBNDD2 GPR37 PGRMC2 STT3B IFFO2 TBC1D20 CDH20 THTPA ZFP64 HDAC11 PTBP2 MED22 ZBTB44 H4C16 SIAH2 ZNF565 SELENOW ZNF25 PRKCZ MKKS ARHGAP20 AMFR ZNF775 VSTM2B TARBP1 RHOBTB1 PLEKHB2 TMEM161B UBE2E1 GRIA2 MACIR BRWD1 EPHX1 GCSH MEPE NKX6-2 PPIF KIF21A SOX4 TRIB1 ZBTB8B EPC2 GTF2A1 KLF7 ME2 KDM7A AGO3 PPM1E FAT4 RAP1GDS1 SPIRE1 RAB4A ADAM10 MOB3B FXYD4 TAOK3 MAP3K11 SCAF8 STOX2 NINL TANC1 CEP170 MSL2 JAK1 PSMD5 TRIM26 SMAD7 SERPINH1 FAM120A KIN COX20 CALM1 ATXN1 PPARGC1B DDIT4 HECTD2 INF2 FZD3 CASD1 ATOSA MPDZ SERPINB6 MAP10 AQP11 CAND1 ZSWIM6 TSC22D2 DYNLRB1 STX16 ZNF609 SGK1 NSMCE4A APBA2 CCNE2 ZDHHC17 NKAIN2 ARID1A TMEM178B ZBTB2 NFE2L2 PCDH9 ARID4B SPAG6 FADD BMPR2 MYO6 EIF5A PIAS4 IFT70A ADGRL3 COL11A1 CREBL2 PCDH7 CTIF GPBP1L1 USP48 FAM124A FREY1 CLSTN2 SLC16A1 SUPT5H MED7 CLEC18B MLKL MXD1 SEMA4C GREM1 ARFGEF3 TMEFF1 MAN1A2 UBE2Q2 FEM1B ANTKMT CCNC KCNK1 LDLRAD4 SGSH GRAMD4 ADAMTS19 MYC DOHH ANKRD50 RHOU PICALM ASXL2 APH1A CACNA2D1 ACSS1 ZNF660-ZNF197 HEATR5A MAPRE2 CCNDBP1 CNPY2 RALGDS COMMD7 TNS2 TCF12 FGFRL1 RGS11 PREX2 PNRC1 NOTCH1 RGCC CA14 UBL3 SRRT ANAPC2 PITPNC1 PSEN1 TIGAR DTX3 ZC3H12C CSNK1A1 SHTN1 TMEM63A PUM1 LRIG1 FANK1 CENPL ZNF846 CFLAR ATAD2B PREX1 FUT8 TTYH2 ALDH4A1 PLXNB3 NPAS3 FGFR2 DNAJC6 SYT11 RAI1 SGPP1 ZFP2 MEIG1 MIA2 SH3PXD2B ZBTB14 SRSF5 RXRB YEATS4 NADK2 EDNRB ZNF503 ITGAV ZNF546 NBEA PUF60 SEMA6D XKR8 TSPAN5 WHRN DCLK2 CDC42EP2 DAAM2 ZNF844 TRIM9 ERLN KDM4B SAMD4A ATP2C1 BCL6 GDNF FBXO32 DOCK4 ARHGAP21 PRSS22 PPP2R5A WNK1 GSN AFF4 PHIP CDR2L NME3 GPR137B MON1B ZNF583 APOLD1 CSRP1 TFEB FMNL2 PRRT1 LUC7L3 DENND4A USP32 ACBD6 MBNL1 PHF21B KLHL42 PDZD7 RPL13 SMAD5 OSBPL6 RCOR2 CDC42 SERAC1 TSHZ1 ETV6 NOL4L TOP2B PHF23 PDCD6IP EEIG1 MEGF10 RNLS RNF38 PBX3 RAPGEF5 KIF26B ARHGEF12 TRIP12 DCUN1D2 MICALL1 ARHGEF16 SEC11C HIBCH MXRA7 ZNF790 MXI1 MTIF3 BDH1 NDP CTDSP1 TTC31 GFOD1 CYBRD1 ITPRID2 THRA NFASC SLC1A3 USP51 KAT2B ERF NFIB RNF220 RASSF8 MINPP1 DFFB POMT2 ZMYND8 IMMT CDH2 PADI2 RCOR1 PLPP3 SEC14L5 SPATS2 AMZ1 TOM1L2 BNIP3 WRAP53 CXXC4 PPM1L RALBP1 KIAA1614 POU2F1 ALG5 ZMYM2 CHN2 MGAT2 ZNF469 SOX2 CLINT1 PDE8A SLC4A2 MCF2L TMEM50A SGMS1 HIPK3 PPM1B SLIT2 EIF2B5 ZNF423 SRGAP1 PHLDA3 CNMD JAK2 LRP1B ZFHX2 IPMK GSK3B SFMBT2 GPR63 APC2 SHARPIN ZKSCAN2 ADAM12 PNPLA6 JADE2 SRRM1 EFNB2 CBLN1 PLEKHG3 PEG10 RSF1 HSP90AA1 KCTD15 ACTR1A FADS2 REV3L USF1 DST SAMD13 SCAND1 TDRP MTMR10 PIK3IP1 THAP1 CDC42EP1 SEMA3B NCOA2 LHFPL6 LAYN LSAMP PTPRS ABCB6 MFAP3L TMEM278 DDX5 SCD5 NR2F2 STX4 ZNF706 DOCK10 CGGBP1 USP7 SFTPC ZFP36L1 ALCAM FRMD5 ROCK1 PDE5A CFAP298 LZTS2 CLIC4 RCOR3 INSYN1 DSCAML1 AJAP1 SPRED1 HIP1R EIF2S3 FAM131B SPATA2 THAP2 SLC48A1 FRMD4B STAU2 SLC25A13 DENND4C NAALADL2 CIAO2A LARP1B HINT1 GABRB1 PTGR1 MATR3 RTN4 FBXO30 TUT4 UBE2A STARD13 ZBED5 NR2F1 NFKB1 DDHD1 PHKA2 FAIM DDX31 FLNC SREBF1 ZNF264 ITSN2 ZNF786 ARPP21 CDC14B CDKN2AIP KIF5C DMXL2 SUPT3H NUCKS1 ABCA1 COPS9 JMY ZBTB18 GLB1 PIK3C2B RERE AMD1 C18orf21 TCF4 AKTIP JUN HECTD4 TAFA5 ZNF649 PTP4A2 PPP3CC PFKP CNRIP1 USP22 NMRK1 COPS8 MTSS2 PPP4R3A SH3BGR EIF5B TMEM229A EGLN3 TP53BP2 DUSP22 RPL7L1 ABHD12 MRPL48 APBB1 ZNF718 ZNF462 TRAF4 TGIF1 DHRS3 KCNA10 UFD1 JOSD2 ATG2B SLC38A9 PIGV TSHZ3 MOK SNORC ESRRG FAM13C NFIX MICU3 GUK1 SEZ6L2 ATG4C SPATA13 QKI KCTD1 MSI1 RGMA MVB12B MAFB ZNF432 PXK MYH10 GRID1 MIDN EP300 EMC1 NHLH2 ZNF200 STAG2 BHLHE41 LRIG3 INPP1 MYO15B KIF1B KIAA2013 CXCL16 TCP11L2 ZNF483 ANKMY2 CCDC112 SMARCA2 KAT6B ATF1 AGK UGP2 SVEP1 CCDC71L DPF3 GLDN ANXA2R MEGF9 CRYL1 NR4A2 MEGF11 ZC3H6 CCDC126 SYNM NDUFS2 NEGR1 MAK16 ANKRD10 GPR62 HERC3 KDM6B PRKCB RUSC2 KAZN RDH14 SCAMP1 IFNAR1 TMEM237 FBXO27 TIAL1 CPNE2 LIFR NKX2-8 AP4S1 PPP1R14A ZNF608 LONRF2 TM9SF2 CEP85L TMEM184B CTSA GNAQ WWTR1 ICA1L SNAP91 TMEM165 SPIN4 ZBTB7A BAZ2B PGM3 S1PR5 PTCD1 TBCC ZFP91 BICRA STXBP6 SEC14L2 DUSP10 CERT1 ELOB NTRK2 IKZF2 GPSM1 RASSF2 CNP ADORA1 ASXL1 TBC1D5 DCAF5 MDH2 PRR5L TCEAL1 BMI1 PLD1 PPDPF TUSC1 UBQLN2 CADPS LRP6 ZNF24 KCTD11 CALM3 PLAAT3 CDC42EP4 ITM2B ROBO1 ARFGAP1 TMEM41B NECTIN1 CLOCK GPD2 BIRC6 PACS2 DUT TAB2 CACHD1 ARHGEF1 JADE1 SEC24A PRRC2A TAF7 NAPEPLD ZFP28 VPS9D1 CAPRIN1 PDIK1L ZNF536 BIN1 SNX5 GPRC5C USP1 PDE6B EED SATB1 VAX1 SEC22C DIPK1C TMEM229B GDF1 LSM14A ISOC1 APP KCTD8 MIMS1 EML2 BMP2K CDK6 DDX6 SNRPN TRPM7 MYBPHL FAM78B TIPE3 SSPN INTS6 AGPS RNF13 P4HTM PICK1 ANAPC5 FAXC OCSTAMP HGSNAT NPAS2 ABI2 ARVCF LMF1 ACSL3 LTBP1 ZNF33A HIVEP2 TRIM52 CHD7 ETV1 PPP4R2 NAT9 WASL MYRF HS3ST5 ERBB4 ITPK1 TTC33 GATAD2B KEAP1 MAP1A AP5M1 PPFIBP2 RNH1 CTTNBP2 TTYH1 CRYBG3 NACAD IDI2 ZNF383 RNF19A LMTK1 LRP12 KHDC1 KLF3 RGS3 GOLPH3 TJP2 SIPA1L1 TMF1 FBXO9 PAK1 NDE1 RTKN TMCC2 ABCA2 KCNH8 ZDHHC14 COBL ALDOA CILK1 SIX5 PRSS48 ZNHIT1 HOOK3 FRAS1 SLC6A9 LACC1 PGAP1 SAV1 GLDC GIPC1 SLC31A2 RASGRP3 WDTC1 CERCAM MSL1 CRTC2 CCNJ FBXO11 RBM25 SLTM ZFAND3 IGSF9B EIF4G2 LEMD3 SIK2 UBE2R2 TMX3 TMED10 UQCRC2 C10orf90 GREB1L PHGDH TRIP6 ZNF620 TUBA1A VLDLR RHOG DPYSL2 ACAD11 MLLT10 MAGEH1 MTMR9 CNN3 OSTF1 ENOX1 FAM156B SUGP1 R3HDM1 EIF4ENIF1 SRFBP1 HEXIM1 PEX6 SREK1 MTRR ZMYM5 ZNF655 MGA CYB561A3 ATP5PF ZNF568
